Gene lists read by software from the paper's tables and supplementary files (Rummagene). Names were converted to human gene symbols, whatever the organism studied; row order is not kept.

Genes (11): CAST CCKAR CYB5A CYP2E1 FABP4 FFAR4 FTO LEPR MC4R PIK3C3 VRTN
Column: 12863_2016_368_MOESM2_ESM.xlsx-newTableS1-Table_S1_Genetic_markers_associated_with_production_trait_and_related_polymorphisms_from_a_study_of_candidate_genes

Paper: PMC4837538
